Source: Rummagene, which extracts columns of genes from supplementary tables. Genes are given as human symbols even where the study used another organism, and not in the table's order.

Genes (24): TBCA, RAB29, SOCS2, GDF5, MC3R, GHSR, HHIP, HBB, ETV6, KMT5A, PRKG2, RASA2, PEX2, KTN1, CENPW, OTUD7B, ZNF365, LIN28B, ADGRG6, IQCH, NCAPG, CABLES1, EFEMP1, PKD1
Column: 13059_2023_Article_3136.nxml-Table_1-Nearest_gene; 13059_2023_3136_MOESM1_ESM.xlsx-Table_1_Trans-ethnic_results-Unnamed_18; 13059_2023_3136_MOESM1_ESM.xlsx-S6_Genes-Unnamed_6

Genes (25): GHSR, PKD1, SLIT2, PEX2, HNF4G, GDF5, KTN1, CABLES1, RSPO3, ETV6, CENPW, PRKG2, SOCS2, MC3R, ZBTB38, KMT5A, ADGRG6, ADAMTSL3, OTUD7B, HHIP, SMAD3, NUCKS1, HBB, LIN28B, ARID5B
Column: 13059_2023_Article_3136.nxml-Table_1-Functional_candidate_genes

Genes (20): HHIP, GDF5, SLIT2, ADAMTSL3, KTN1, PKD1, HNF4G, SOCS2, LIN28B, OTUD7B, MC3R, ZBTB38, GHSR, RSPO3, PRKG2, NUCKS1, SMAD3, ADGRG6, ETV6, ARID5B
Column: 13059_2023_3136_MOESM1_ESM.xlsx-Table_1_Trans-ethnic_results-Unnamed_19

Genes (25): RASA2, PKD1, EFEMP1, HBB, ADGRG6, IQCH, NCAPG, GDF5, ETV6, SOCS2, MC3R, HHIP, TBCA, GHSR, KMT5A, ILRUN, RILPL2, CENPW, LIN28B, ADAMTSL3, PEX2, NUCKS1, PRKG2, OTUD7B, CABLES1
Column: 13059_2023_3136_MOESM1_ESM.xlsx-S2_Main_TE_results_by_ancestry-Unnamed_7

Genes (17): NUCKS1, GDF5, PKD1, HBB, EFEMP1, ADAMTSL3, ILRUN, CABLES1, AP3B1, LCORL, LIN28B, SMAD3, ETV6, RILPL2, ZBTB38, HHIP, ZNF365
Column: 13059_2023_3136_MOESM1_ESM.xlsx-S4_Phenoscanner_SNPs-Unnamed_17

Genes (22): AP3B1, ADAMTSL3, CABLES1, PKD1, SOCS2, FHDC1, SMAD3, HBB, HHIP, ZNF365, EFEMP1, RILPL2, KMT5A, OTUD7B, ILRUN, GDF5, LIN28B, ZBTB38, NUCKS1, ADGRG6, LCORL, ETV6
Column: 13059_2023_3136_MOESM1_ESM.xlsx-S4_Phenoscanner_SNPs-Unnamed_18

Genes (24): ARID5B, ADGRG6, SLIT2, MC3R, EFEMP1, OTUD7B, GDF5, LIN28B, NUCKS1, PNPT1, RSPO3, PKD1, ADAMTSL3, HHIP, AP3B1, PRKG2, GHSR, SMAD3, ETV6, KTN1, ZBTB38, OTP, HNF4G, SOCS2
Column: 13059_2023_3136_MOESM1_ESM.xlsx-S6_Genes-Unnamed_7

Paper: PMC10790528
